Paper: PMC4633507
Gene lists read by software from the paper's tables and supplementary files (Rummagene). Names were converted to human gene symbols, whatever the organism studied; row order is not kept.

Column: fimmu-06-00565.nxml--Chemokine
Caption: parentheses have been shown to influence CNS B cell trafficking: CCL2 (CCR2, CCR3), CCL3 (CCR**1**)  B cell chemokines in multiple sclerosisCCR2, CCR3CCR1, CCR5CCR6CXCR3CXCR4, CXCR7CXCR5CX3CR1
Genes (7): CCL2, CCL20, CCL3, CX3CL1, CXCL10, CXCL12, CXCL13
